Paper: PMC2847715
Source: Rummagene, which extracts columns of genes from supplementary tables. Genes are given as human symbols even where the study used another organism, and not in the table's order.

Column: gb-2010-11-1-r3.nxml--Pathway
Caption: receptor signaling pathways in addition to several interleukin signaling pathways, as shown in Table **1**  Immune signaling pathway statisticsT cell receptorB cell receptorIL-1IL-2IL-3IL-4IL-5IL-6IL-7IL-910
Genes (8): IL1B IL2 IL3 IL4 IL5 IL6 IL7 IL9
